Source: Rummagene, which extracts columns of genes from supplementary tables. Genes are given as human symbols even where the study used another organism, and not in the table's order.

Genes (166): AARS2 ACACA ACACB ACAD9 ACADM ACADVL ACAT1 ACO2 AFG3L2 AGL APTX ATPAF2 AUH BCS1L BOLA3 BTD CISD2 COA5 COQ2 COQ3 COQ6 COQ9 COX14 COX15 COX20 COX4I1 CPT1A CPT1B CPT2 DARS2 DGUOK DLAT DLD DNA2 DNM1L DTD1 EARS2 ETFA ETFB ETFDH ETHE1 FARS2 FASTKD2 FBP1 FBXL4 FH FOXRED1 FXN GABPA GBE1 GFER GFM1 GFM2 GLRX5 HARS2 HLCS HSPD1 ISCU LARS2 LMBRD1 LPIN1 LRPPRC MCCC2 MFN2 MGME1 MMAA MMACHC MPC1 MPV17 MRPL40 MRPL44 MRPS16 MRPS2 MRPS22 MTFMT MTO1 MTPAP MTRFR NAGS NARS2 NDUFA10 NDUFA11 NDUFA12 NDUFA2 NDUFA7 NDUFA9 NDUFAF1 NDUFAF4 NDUFAF5 NDUFAF6 NDUFAF7 NDUFB3 NDUFB6 NDUFB9 NDUFS1 NDUFS2 NDUFS4 NDUFS5 NDUFS7 NDUFS8 NDUFV1 NDUFV2 NDUFV3 NFU1 NUBPL OPA1 PC PCCB PDHB PDHX PDP1 PDSS1 PFKM PGAM2 PGM1 PHKG2 PMM2 PNPT1 POLG POLG2 PUS1 PYGL PYGM REEP1 RMND1 RRM2B SARS2 SCO1 SCO2 SDHA SDHAF1 SDHAF2 SDHB SDHC SDHD SERAC1 SLC19A3 SLC22A5 SLC25A13 SLC25A15 SLC25A19 SLC25A3 SLC25A4 SLC37A4 SOAT1 SPG7 SUCLA2 SUCLG1 SURF1 TACO1 TCN2 TFB1M TIMM44 TK2 TOMM20 TPK1 TRMU TSFM TTC19 TUSC3 TYMP UQCRB UQCRQ WFS1 WWTR1 YARS2
Column: mmc7.xlsx-Supplementary_Table_15-Unnamed_1

Paper: PMC10839612
